Paper: PMC12077396
Gene lists read by software from the paper's tables and supplementary files (Rummagene). Names were converted to human gene symbols, whatever the organism studied; row order is not kept.

Column: table_s1_bbaf209.xlsx-Sheet1-Unnamed_1
Genes (93): IGSF9B, MTDH, GPR107, FIBCD1, ZMAT3, COMMD5, SLITRK3, NOTCH1, PTGES3, MTFR1, MAFA, MMP9, C8orf33, MMP13, NKAIN2, NIPA2, PFDN5, DCTPP1, TPT1, TSLIG3B, PTPRH, NFKBIA, SRP72, GRHL2, CP, PIK3CA, PRDM12, SLC25A32, PRKG2, BFSP1, SPINT1, IYD, COL5A3, NT5DC2, CSN3, NOTUM, SURF4, DGAT1, PAK6, SHOC1, HAUS2, PSD2, CYC1, KRT34, STXBP5, CIRSR, NT5C1A, ARMC1, ZNF250, CMTM4, ABCG4, PPP1R14D, PSMD10, SLC19A1, KLRB1, EMC2, WNT3A, SCG2, XG, APOOL, RAB2A, SHCBP1, LHFPL3, PGK1, KRT12, NDST4, THEM6, GALK2, LACTB2, UNC5A, MAL2, ZNF707, POP1, EXD1, CD52, NAT16, BAMBI, PPP2R2B, ZDHHC9, PAICS, PLA2G1B, RGPD4, HSPA8, HSP90AA1, CES3, POLR2B, SLC52A2, PPFIA3, PUF60, ADCYAP1, TVP23A, TPD52, MRPL39

Column: table_s1_bbaf209.xlsx-Sheet1-Unnamed_7
Genes (47): CDCA8, CCT4, NDC80, CCNJL, CIP2A, TMEM69, TTK, G6PD, YBX1, KPNA2, NEIL3, HMMR, PPM1G, CENPO, GNL2, TPX2, CCNB1, MED8, KIF20A, GRPEL2, NCAPG, HJURP, SEPHS1, YARS1, CCT2, CEP85, TAF3, KIF2C, NDC1, PSRC1, ANLN, DYNC1LI1, RBM45, STIP1, CCT5, EZH2, UCK2, GCLM, OLA1, SF3B4, PRR11, CAD, AKIP1, CENPA, UTP11, SQSTM1, VRK2

Column: table_s1_bbaf209.xlsx-Sheet1-Unnamed_9
Genes (58): SMS, VAX1, E2F7, C18orf54, KIAA1549L, CDCP1, GNG7, YWHAZ, ST13, BCAR3, TRPA1, SLC2A1, SACK1A, FLG, ANO4, AP1S3, KIF18A, PXN, GALNT2, ENO1, TMEM171, NGEF, LDHA, KLHL1, XRCC5, FLNC, MELTF, TRHDE, CCT6A, ZNF185, KCNG1, SLC16A3, PITX3, GJB3, LOXL2, B3GNT5, KRT8, KRT7, LYAR, MSX1, ADAMTS6, BIRC3, FSCN1, SNAI2, PLEC, LDLRAD3, SACS, CDC42EP2, GAPDH, UNC5D, BMAL2, GNPNAT1, AHNAK2, ENOX1, KYNU, ANLN, LINGO2, PLEK2

Column: table_s1_bbaf209.xlsx-Sheet1-Unnamed_11
Genes (23): TFPI, ZFP36, LRRC55, SUGCT, DUSP1, AXL, CLCF1, SYT12, ITPRIP, GPR87, POLD4, GDF6, RDH8, KRTAP8-1, H2BW1, CDH2, UPK1B, COX8C, RIT2, KLHL30, CPNE8, OR56A1, CHRNE
